Paper: PMC9886283 (part 134 of 238)
Gene lists read by software from the paper's tables and supplementary files (Rummagene). Names were converted to human gene symbols, whatever the organism studied; row order is not kept.

Column: Table1.XLSX-target_module_dn_symbol-Unnamed_90
Caption: Click here for additional data file
Genes (2396): A4GALT AAK1 AAMP ABCB9 ABCC1 ABCC3 ABCD1 ABCD4 ABCE1 ABCF3 ABHD14A ABHD17A ABHD2 ABHD8 ABI2 ABLIM3 ACACA ACAT2 ACBD3 ACD ACHE ACKR4 ACLY ACOT11 ACOT9 ACTN3 ACVR2A ACVRL1 ADAM17 ADAM28 ADAM8 ADAM9 ADAMTSL2 ADAP1 ADAP2 ADCK2 ADCY6 ADCY8 ADD3 ADGRA2 ADGRB2 ADGRE5 ADGRL3 ADH1B ADIPOR1 ADK ADM ADORA2B ADORA3 ADPRH ADSS2 AEBP1 AFAP1 AFF1 AFG3L2 AGAP1 AGPAT4 AGT AHCY AIMP2 AKAP7 AKIRIN1 AKR1B1 AKR1C1 AKR7A2 AKT1 AKTIP ALDH1A1 ALDH3B2 ALDH5A1 ALDH6A1 ALG3 ALG6 ALOXE3 AMD1 AMIGO2 AMOT ANAPC13 ANGPTL2 ANGPTL4 ANGPTL7 ANKH ANKMY2 ANKRD10 ANKRD11 ANKRD12 ANKRD2 ANKS1A ANO10 ANP32A ANP32B ANP32E ANXA2 ANXA5 ANXA7 AOC3 AP1M2 AP1S1 AP2M1 AP3B2 AP3S1 AP4M1 AP5M1 AP5Z1 APAF1 APBB1 APBB3 APEX2 APOL2 APOL3 APOO APP APPL1 AQP7 AQR ARC AREL1 ARF1 ARF3 ARFIP2 ARHGAP35 ARHGDIG ARHGEF17 ARHGEF2 ARHGEF4 ARHGEF40 ARHGEF6 ARIH2 ARL14 ARL15 ARL4A ARL5A ARL6IP1 ARL6IP4 ARL6IP5 ARMH3 ARNT2 ARPC1A ARPC3 ARPC5 ARPP19 ARRB2 ARSA ARSB ARSD ARSJ ASAH1 ASB13 ASCC3 ASF1B ASH2L ASIC2 ASS1 ASTE1 ATF1 ATF4 ATF6 ATG12 ATG4A ATP13A2 ATP13A3 ATP1B1 ATP2B4 ATP2C1 ATP2C2 ATP5F1A ATP5F1B ATP5F1C ATP5F1D ATP5IF1 ATP5MC1 ATP5MC2 ATP5MC3 ATP5MF ATP5MG ATP6V0B ATP6V0E1 ATP6V0E2 ATP6V1F ATP9A ATRNL1 ATRX AUNIP AURKA B3GALNT1 B4GAT1 BABAM1 BACH1 BAD BAG1 BAG3 BAG5 BANF1 BATF3 BAZ1A BAZ1B BAZ2B BCAM BCAS3 BCCIP BCL2L13 BCL7B BCLAF1 BCS1L BDH1 BDH2 BEST1 BET1 BICD2 BICDL1 BIN1 BIN3 BIRC5 BLCAP BLMH BMP2K BMP5 BMS1 BNC2 BNIP3 BPHL BPNT2 BRCA1 BRD8 BRD9 BRF2 BRSK2 BRWD1 BSDC1 BST1 BTBD1 BTN2A2 BTN3A2 BTRC BUB1 BUB3 BUD23 BUD31 BZW1 C10orf88 C10orf95 C11orf24 C12orf43 C1GALT1 C1RL C1orf21 C1orf216 C2CD5 C5AR1 C6orf62 C8orf33 CA2 CA8 CABYR CACNA1C CACNA1H CACNA1I CACNA2D1 CACNA2D2 CACNG3 CADM4 CALML5 CALU CAMK1D CAMSAP2 CAMTA2 CANT1 CAP1 CAPN1 CAPN11 CAPN2 CAPN6 CAPNS1 CAPZA1 CARD14 CASC3 CASKIN2 CASP10 CASQ1 CASS4 CAST CAV2 CBLB CBLC CBX3 CBX5 CCDC186 CCDC25 CCDC59 CCDC6 CCDC68 CCDC69 CCHCR1 CCIN CCL22 CCN1 CCN2 CCN4 CCN5 CCNA2 CCNB1 CCNB2 CCNC CCND1 CCNE1 CCNG1 CCNG2 CCR4 CCT2 CCT3 CCT4 CCT5 CD151 CD160 CD163 CD164 CD209 CD2BP2 CD3D CD3E CD47 CD52 CD59 CD6 CD68 CD72 CD79A CD82 CDC20 CDC25A CDC25B CDC25C CDC42 CDC42EP3 CDC6 CDCA3 CDCA8 CDH15 CDH2 CDH8 CDH9 CDIPT CDK1 CDK11A CDK16 CDK19 CDK20 CDK2AP2 CDK3 CDK4 CDK5RAP1 CDK7 CDKN2A CDKN3 CDR2 CDT1 CEBPB CEMIP2 CENPA CENPB CENPF CENPM CENPN CENPU CEP152 CEP164 CEP170 CEP43 CEP55 CEP63 CEP68 CERK CETN3 CFAP45 CGREF1 CHAC1 CHAF1A CHD1 CHD5 CHERP CHFR CHGA CHI3L1 CHIC2 CHKA CHKB CHMP7 CHPF2 CHPT1 CHST11 CHSY1 CHTOP CIAO3 CIITA CINP CIRBP CIRSR CISH CITED2 CKAP5 CKLF CKS1B CKS2 CLCA2 CLCN6 CLCN7 CLDN11 CLDN15 CLDN4 CLEC11A CLEC1A CLIC4 CLINT1 CLIP3 CLN3 CLPB CLSTN1 CLSTN2 CLTC CMA1 CMKLR1 CNDP2 CNIH1 CNKSR2 CNN3 CNPY2 CNTLN CNTN2 COA1 COASY COG2 COG7 COIL COL13A1 COL14A1 COL18A1 COL8A2 COL9A1 COL9A3 COMMD10 COMMD4 COMMD8 COMMD9 COPB1 COPB2 COPE COPZ1 COQ4 CORIN CORO1C COTL1 COX15 COX5A COX6A1 COX8A CPE CPLANE1 CPM CPNE3 CPSF1 CPT1A CPTP CREB3L2 CREG1 CRH CRHR1 CRISP2 CRISPLD2 CRK CRMP1 CROCC CRTAP CRY2 CRYL1 CRYM CRYZ CRYZL1 CSE1L CSF1 CSK CSNK1A1 CSPG5 CSRP1 CSRP2 CTBP1 CTCF CTIF CTLA4 CTNNA1 CTNNA2 CTNNAL1 CTNNBL1 CTNND1 CTNS CTSC CUL9 CWH43 CX3CL1 CXADR CXCR3 CYB5R3 CYP19A1 CYP3A4 CYP7A1 CYP7B1 CYREN CYRIA CYRIB CYTH1 CYTIP DAAM2 DAG1 DAGLA DAPK2 DAPP1 DARS1 DCAF17 DCBLD2 DCLRE1B DCPS DCTD DCTN3 DCTN5 DCTPP1 DDB2 DDIT3 DDX1 DDX10 DDX18 DDX39A DDX42 DDX46 DDX49 DDX5 DDX50 DDX56 DECR1 DENND1B DENND6B DENR DERA DERL1 DESI2 DGKA DGKG DHFR DHPS DHX58 DIO3 DIPK1A DIPK2B DIXDC1 DKK1 DLD DLG2 DLGAP5 DMAC2 DMAC2L DNAAF2 DNAH7 DNAI2 DNAJA1 DNAJA3 DNAJB1 DNAJB5 DNAJC10 DNAJC11 DNAJC22 DNAJC8 DNM1 DNM1L DNM2 DNMT3A DNPH1 DOCK5 DOCK6 DOLK DOLPP1 DPF1 DPP4 DRAP1 DRC4 DSG2 DSTYK DTL DTX3 DTYMK DUS1L DUSP10 DUSP11 DUSP5 DUSP8 DUT DYNC2H1 DYNC2LI1 DYNLL1 DYNLRB1 DYRK4 DZIP1 E2F3 EBNA1BP2 EBP ECD ECH1 ECHS1 ECI2 ECM1 ECPAS ECT2 EDC3 EDF1 EDN1 EED EEF1A1 EEF1A2 EFCAB11 EFCC1 EFHD2 EFNB1 EFS EGLN3 EHBP1 EHF EIF1 EIF2B2 EIF2B4 EIF2S1 EIF3B EIF3F EIF3G EIF3H EIF4A1 EIF4A3 EIF4B EIF4EBP2 EIF4G2 EIF5 EIF5A EIF5A2 ELAVL1 ELAVL3 ELF4 ELK1 ELK4 ELOA EMC1 EMC6 EMC7 EML1 EML3 ENDOU ENO1 ENTR1 ENTREP1 EPAS1 EPB41L2 EPHA3 EPRS1 EPS8L1 ERAL1 ERCC1 ERCC6L ERG ERH ERI3 ERLIN1 ERN1 ERO1A ERP29 ESM1 ESPL1 ESR2 ETFB ETV3 ETV7 EVC EVPL EWSR1 EXOSC10 EXOSC4 EXOSC8 EXPH5 EZH1 EZH2 FAAH FABP5 FADD FADS1 FADS2 FAF1 FAM114A1 FAM171A1 FAM216A FAM234B FAN1 FANCC FANCL FAR2 FARP1 FASTKD4 FAT1 FBLN5 FBN1 FBXL15 FBXL18 FBXO2 FBXO3 FBXO9 FCER1A FCGR2B FCGRT FCMR FCRL2 FDPS FEM1C FEN1 FEZ1 FEZF2 FFAR3 FGF2 FGFR1 FHIP2B FHL3 FIBP FICD FILIP1L FIRRM FIS1 FKBP11 FKBP1A FKBP3 FLOT1 FLT1 FLT4 FOLR3 FOXC2 FOXI1 FOXJ2 FOXJ3 FOXK2 FOXM1 FOXN1 FOXO3 FOXO4 FPGT FPR1 FPR3 FRG1 FRMD4A FRMPD1 FRS3 FRY FUS FUZ FXYD1 FYB1 FZD6 G3BP1 G6PD GAB1 GABPA GABPB1 GABRB1 GABRD GABRG3 GAL3ST1 GAL3ST4 GALE GALK1 GALNT10 GALNT11 GAPVD1 GAS7 GATAD1 GATAD2A GATB GATD3 GBE1 GCHFR GCN1 GCNT3 GDAP2 GDF10 GDF15 GDI1 GDI2 GEMIN2 GEMIN4 GEMIN6 GET1 GFOD2 GFPT1 GFRA2 GFUS GGA1 GID4 GINS2 GINS3 GIPC1 GJA4 GJA5 GLB1 GLB1L2 GLG1 GLOD4 GLRX GLRX3 GLT8D1 GMFG GMNN GMPR GMPR2 GNAS GNAZ GNG3 GNG5 GNL2 GNLY GNPDA1 GNRH1 GOLGA3 GOLGA5 GOLPH3 GOLT1B GOT1 GP5 GPATCH2L GPN3 GPR135 GPR22 GPRIN2 GRB2 GRB7 GRIK1 GRIK4 GRIN2C GRK5 GRN GRPEL1 GRTP1 GRWD1 GSAP GSDMB GSK3A GSPT1 GSPT2 GSS GSTZ1 GTF2E2 GTF2H5 GTF2IRD1 GTF3C4 GTPBP3 GTPBP8 GUCY1A1 H1-10 H1-2 H2AC18 H2AX H2BC11 H2BC12 H2BC21 H2BC5 H3-3B HADH HADHA HAGH HAPLN1 HARS2 HAUS4 HDAC1 HDAC6 HDDC2 HDGFL3 HEPH HERC3 HERC5 HES2 HEXB HGS HIC1 HIF1A HIF1AN HIF3A HINFP HJURP HK1 HK3 HLA-DPA1 HLA-DQA1 HLF HMBS HMG20B HMGB2 HMGCR HMGCS1 HMGN1 HMGN2 HMMR HMOX1 HNRNPA2B1 HNRNPD HNRNPDL HNRNPF HNRNPL HOMER1 HOPX HOXA10 HOXC13 HOXC8 HPCAL4 HPD HPR HPSE HRH3 HRK HSD17B10 HSD17B12 HSDL2 HSF1 HSP90AA1 HSPA1A HSPA4 HSPA6 HSPA8 HSPB1 HSPB3 HSPD1 HTATSF1 HTR1E IARS2 IBTK ICA1 ICAM3 ICAM5 ICE1 ICMT IDS IDUA IFI44 IFITM2 IFITM3 IFRD2 IFT22 IFT25 IFT70A IFT74 IFT88 IGF1 IGF2R IL10RA IL18 IL18R1 IL33 IL36R IL36RN IL6ST IL7R IMP3 IMPA2 IMPDH1 IMPDH2 ING2 INO80B INPP1 INSIG1 INSR INTS11 INTS3 IPO5 IRAG2 IRF1 IRF6 IRX5 ISOC2 ITFG1 ITGA8 ITGAE ITGB1BP1 ITGB1BP2 ITGB5 ITIH3 ITPK1 ITPR1 ITSN1 IVNS1ABP IZUMO4 JADE1 JAG2 JAK3 JCAD JMJD6 JPT1 JUN JUNB JUP KANSL1L KARS1 KAT7 KATNA1 KCNAB1 KCNC4 KCND1 KCNH6 KCNIP2 KCNJ3 KCNK12 KCNK2 KCNMA1 KCNMB2 KCNMB3 KCNN1 KCNN2 KCNN3 KCNQ2 KCTD13 KCTD5 KDELR2 KDM1A KDM2A KDM4B KDM4D KDM5C KDR KIAA0586 KIF11 KIF14 KIF15 KIF18B KIF1C KIF20A KIF20B KIF21B KIF2A KIF2C KIF3A KIFBP KIRREL1 KLF10 KLF3 KLF8 KLHL24 KLK1 KLRD1 KMT2B KPNA2 KPNB1 KPTN KRR1 KRT10 KRT7 KRT8 KRT9 LACTB2 LAMB4 LAMC1 LAMP1 LAMP3 LANCL1 LARP1 LATS1 LBR LCK LCOR LDAH LDHA LDLRAD4 LETMD1 LGALS1 LHX2 LIG1 LIMD2 LIMK2 LIMS1 LIN7A LMAN1 LMAN2 LPAR6 LPCAT1 LPGAT1 LRBA LRIF1 LRIG2 LRP10 LRP2 LRP2BP LRPAP1 LRRC14 LRRC15 LRRC41 LRRC8D LSM3 LSM6 LSM8 LSS LTBP3 LUZP2 LY6E LY96 LYPLA1 LYRM1 LYRM4 LZTR1 MAB21L1 MACROD1 MAD1L1 MAD2L1 MAN2C1 MAOA MAP1A MAP1B MAP2 MAP2K2 MAP2K3 MAP2K5 MAP3K13 MAP3K3 MAP3K4 MAP4 MAP4K1 MAP4K2 MAP4K3 MAP4K4 MAPK6 MAPK8IP2 MAPKAPK5 MAPKBP1 MAPRE2 MARCKSL1 MARK2 MAST2 MATR3 MC4R MCF2 MCM10 MCM3 MCM4 MCM5 MCM6 MCM7 MCOLN3 MDC1 MDH2 MDN1 MEA1 MEAK7 MED21 MED24 MED28 MED8 MEGF6 MEGF8 MEIS1 MELK MEST METRN METTL13 METTL17 METTL22 METTL25B METTL8 MFAP2 MFGE8 MFNG MGAT4C MGRN1 MICA MICAL2 MICAL3 MID1IP1 MID2 MIF MILR1 MINK1 MISP MKNK1 MKRN2 MLEC MLXIP MLYCD MMP12 MMP14 MMP17 MMP2 MMP24 MMP3 MMUT MNAT1 MOCS1 MOCS3 MORF4L1 MORF4L2 MOSPD3 MPG MPHOSPH9 MPI MPRIP MPZL1 MRFAP1L1 MROH7 MRPL12 MRPL13 MRPL17 MRPL19 MRPL20 MRPL22 MRPL23 MRPL24 MRPL3 MRPL33 MRPL39 MRPL42 MRPL44 MRPL49 MRPL58 MRPS12 MRPS14 MRPS16 MRPS18B MRPS2 MRPS22 MRPS28 MRPS33 MRPS34 MRPS7 MRTO4 MS4A2 MSN MSR1 MSRB1 MT1F MT2A MTCL2 MTDH MTERF4 MTG1 MTHFD1 MTHFD2 MTHFSD MTM1 MTMR2 MTNAP1 MTO1 MTOR MTRF1 MTUS2 MVB12B MVP MXD3 MXI1 MXRA5 MYBL2 MYCBP MYCL MYCT1 MYDGF MYH10 MYH7B MYL12A MYL4 MYO10 MYO15B MZB1 N4BP2L1 NAA10 NAAA NAB2 NACC2 NAE1 NAGLU NAPA NBN NBR1 NCAPD3 NCAPG2 NCAPH NCAPH2 NCBP1 NCF2 NCF4 NCOA3 NCOA4 NCR3 NDFIP1 NDN NDOR1 NDUFA1 NDUFA10 NDUFA3 NDUFAF3 NDUFAF4 NDUFB1 NDUFB11 NDUFS1 NDUFS4 NDUFS6 NDUFS8 NECAB2 NEDD4 NEDD4L NEIL3 NELFB NELFCD NEMP1 NENF NET1 NEUROD2 NF2 NFASC NFE2L1 NFIL3 NFKB1 NFS1 NHLH1 NHLH2 NHP2 NIF3L1 NINL NIP7 NIPSNAP1 NIPSNAP2 NISCH NIT2 NKIRAS2 NKX3-1 NMD3 NME4 NMT1 NNAT NNMT NOD1 NOL11 NONO NOTCH1 NPC1 NPHP4 NPM1 NPM3 NPR1 NPTX2 NR1H3 NR2F2 NR2F6 NRAS NRCAM NRDC NRIP1 NRXN1 NSA2 NSDHL NSFL1C NTSR2 NUBP1 NUCB1 NUCB2 NUDCD3 NUMA1 NUP37 NUP50 NUP54 NUP62 NUP85 NUP88 NUP93 NUPR1 OARD1 OAT OAZ1 OCA2 ODF2 OGDH OLA1 OLIG2 OR10H3 OR12D3 ORC1 ORC3 ORM1 OSBP2 OSBPL10 OSBPL1A OSBPL2 OSGIN1 OTUD4 OXA1L OXSM OXSR1 P2RX5 P2RY2 P3H2 PABPC1 PABPC4 PACC1 PACS1 PAFAH1B1 PAFAH2 PAICS PAK1 PAK4 PALLD PALMD PALS1 PAM PAM16 PAOX PARN PARP11 PARP2 PARP3 PAXIP1 PBX2 PCBD1 PCBP4 PCCB PCDHA9 PCDHGC3 PCGF1 PCLAF PCM1 PCMT1 PCNA PCSK1 PCYOX1L PCYT1B PCYT2 PDCD11 PDE1C PDE5A PDE6B PDE8A PDGFA PDGFB PDGFD PDHB PDHX PDK3 PDLIM2 PDS5A PDS5B PDSS1 PDSS2 PDZD7 PDZD8 PDZRN3 PECR PEG10 PELI1 PEPD PERP PEX1 PEX14 PEX16 PFAS PFDN1 PFKP PFN1 PGAM1 PGAP2 PGAP3 PGAP4 PGK1 PGLS PGM1 PGM5 PGP PGRMC1 PGRMC2 PHB1 PHC3 PHF10 PHF2 PHF21A PHF24 PHGDH PHKG1 PHLPP1 PHTF2 PI3 PIAS4 PICK1 PIGN PIGT PIGV PIK3C2B PIK3CA PIK3R4 PIKFYVE PIN1 PIN4 PITPNB PITPNC1 PKD2 PKM PKMYT1 PKNOX1 PKP4 PLA2G15 PLA2G4A PLA2G6 PLA2G7 PLAG1 PLAGL2 PLCG1 PLCH1 PLCXD1 PLD3 PLEKHA6 PLEKHG3 PLEKHG6 PLEKHM1 PLEKHO2 PLGRKT PLK1 PLOD3 PLPBP PLS1 PLSCR3 PLXNA3 PMM2 PMPCA PMPCB PMS1 PNISR PNKP PNMA1 PNMA2 PNN PNOC PNP POFUT2 POGK POLA1 POLA2 POLDIP3 POLE3 POLL POLR1E POLR2C POLR2G POLR2H POLR2I POLR2K POLR2L POLR3K POMP POP4 POR POU3F1 POU3F3 PPA1 PPA2 PPARA PPDPF PPFIBP1 PPIA PPIB PPIC PPIE PPIH PPL PPP1CC PPP1R10 PPP1R12A PPP1R13L PPP1R14B PPP1R16B PPP1R2 PPP1R7 PPP1R8 PPP2R2A PPP2R3C PPP2R5E PPP3R1 PPP4C PPP4R2 PPRC1 PPT1 PRAMEF10 PRC1 PRDX1 PRDX2 PRDX4 PRELID3A PRKAA2 PRKAG1 PRKCD PRKCSH PRKCZ PRKG1 PRKN PRMT1 PRMT2IP PRMT5 PROS1 PROZ PRPF18 PRPF4 PRPS2 PRR14 PRRC2C PRSS23 PRSS53 PRUNE2 PSIP1 PSMA3 PSMA4 PSMB10 PSMB2 PSMB4 PSMB7 PSMB8 PSMB9 PSMC1 PSMC2 PSMC4 PSMD13 PSMD3 PSMD4 PSMD5 PSMD8 PSME1 PSMG1 PSMG2 PSORS1C2 PTAFR PTBP1 PTCD1 PTGIS PTK2 PTK2B PTK6 PTMA PTP4A1 PTPN12 PTPN7 PTPRA PTPRB PTPRE PTPRN PTRH2 PTTG1 PUDP PUF60 PUM1 PUM2 PUM3 PUS1 PWP1 PWP2 PYCR1 PYCR3 PYGB PYGL PYGO1 PYROXD1 QDPR RAB11B RAB22A RAB23 RAB25 RAB33A RAB36 RABEP2 RABIF RACGAP1 RACK1 RAD17 RAD51 RAD51AP1 RAD51C RAE1 RALGPS2 RANBP3 RANBP6 RAP1A RAP2B RAPSN RARRES1 RARRES2 RARS1 RASA2 RASL12 RBBP7 RBFA RBL2 RBM14 RBM15B RBM25 RBM28 RBM3 RBM34 RBM5 RBMS2 RBMS3 RBMX RCBTB1 RCBTB2 RCC1L RCHY1 RDH11 RDH14 RDX REEP4 REEP5 RERGL RETREG2 RETREG3 REXO4 RFC2 RFC3 RFC4 RFK RFNG RFPL2 RFTN1 RFWD3 RFX3 RFX5 RGCC RGN RGS17 RHBDF2 RHBDL1 RHCE RHEB RHOA RHOBTB2 RHOF RHOH RIC3 RIDA RIGI RIMS3 RIOK3 RMI1 RNASET2 RND3 RNF114 RNF123 RNF125 RNF220 RNF24 RNF25 RNF4 RNF5 RNFT2 RNPS1 ROCK2 ROM1 RPA1 RPA2 RPA3 RPAP3 RPIA RPL11 RPL12 RPL13A RPL14 RPL15 RPL18 RPL19 RPL22 RPL23A RPL24 RPL27 RPL28 RPL30 RPL31 RPL32 RPL35A RPL36AL RPL37 RPL37A RPL4 RPL41 RPLP0 RPLP1 RPN1 RPP30 RPRM RPS12 RPS13 RPS14 RPS17 RPS19 RPS2 RPS21 RPS23 RPS27A RPS29 RPS3 RPS3A RPS4X RPS6KA1 RPS6KB2 RPS8 RPS9 RPSA RRAD RRAGA RRAGC RRBP1 RRM1 RRP15 RRP1B RSAD1 RSPH14 RTN3 RTRAF RUSC2 RUVBL1 RUVBL2 RXYLT1 RYBP RYR3 S100A13 S100A14 S100A4 S100A6 S100A8 SACS SALL2 SAMD9 SAMHD1 SAMM50 SAP30BP SART3 SATB2 SCAMP3 SCAMP4 SCAPER SCARB1 SCARF1 SCCPDH SCGB1D2 SCMH1 SCML1 SCNN1B SCP2 SCRN1 SCRN3 SDC1 SDF2 SDHB SDHC SEC13 SEC22A SEC23A SEC23IP SEC24C SEC61A1 SEH1L SEL1L SEMA3B SEMA4D SEMA6A SEMA6B SENP6 SERF2 SETD2 SF1 SF3B3 SFMBT1 SFPQ SGSH SH2D1A SH2D3A SH3BGR SH3BGRL SH3BGRL3 SH3PXD2A SH3YL1 SHB SHFL SHLD2 SHOC2 SHQ1 SIAH2 SIDT1 SIGLEC9 SIGMAR1 SIRT4 SKAP1 SKIC8 SKP1 SLAMF7 SLC10A3 SLC13A3 SLC14A2 SLC15A1 SLC17A5 SLC17A6 SLC1A5 SLC24A3 SLC25A10 SLC25A13 SLC25A15 SLC25A3 SLC25A4 SLC25A5 SLC27A6 SLC28A3 SLC2A11 SLC2A6 SLC35A3 SLC35G2 SLC35H1 SLC37A1 SLC37A4 SLC38A1 SLC39A6 SLC43A1 SLC52A1 SLC5A1 SLC6A14 SLC6A9 SLC75A1 SLC7A1 SLC7A11 SLC7A4 SLC7A5 SLC9A7 SLIRP SLIT1 SLIT3 SMAP1 SMARCA4 SMARCD1 SMARCE1 SMC4 SMG7 SMG9 SMO SMPX SNAPC1 SNED1 SNF8 SNIP1 SNRNP25 SNRNP40 SNRPB SNRPE SNRPF SNRPG SNRPN SNTB2 SNW1 SNX13 SNX16 SNX17 SNX19 SNX24 SOCS1 SOS1 SOX13 SOX18 SOX3 SOX4 SP1 SP100 SP4 SPAG7 SPARC SPATA2 SPC25 SPCS3 SPDL1 SPI1 SPINT1 SPN SPON2 SPR SPRY1 SPRY2 SPRYD7 SPTB SPTBN5 SRC SRCAP SRGAP2 SRP54 SRPRB SRR SRSF5 SS18L2 SSBP1 SSR2 SSX7 ST8SIA5 STAM STAMBP STAT4 STAT6 STK17A STK17B STK25 STK39 STMN1 STN1 STRAP STUB1 STX10 STX1A STX4 STXBP1 STYXL1 SUCO SULF1 SUPT16H SUPT3H SUPT5H SUPV3L1 SUSD5 SUV39H1 SUZ12 SVEP1 SVIL SYN1 SYNDIG1 SYNJ2 SYNRG SYP SYT5 SZRD1 TAB2 TACC3 TAF13 TAF1C TAF1D TAF6 TAF9B TAP1 TARS1 TAS2R16 TATDN2 TBC1D13 TBC1D17 TBC1D5 TBC1D8B TBCB TBCC TBK1 TBKBP1 TBL2 TBX21 TBX3 TBX5 TBX6 TBXA2R TCEA1 TCEAL4 TCF3 TCF7L2 TCIRG1 TCN1 TCP1 TCP11L1 TCTA TDG TDP1 TDRKH TEKT2 TELO2 TENT4A TENT5A TEP1 TERF2IP TESK1 TEX261 TFAM TFDP1 TFDP2 TFE3 TFPI2 TFR2 TGFB3 TGFBR1 TGFBR3 TGM1 TGS1 THADA THBS1 THNSL2 THOC2 THOC5 THY1 TIAM1 TICAM1 TIE1 TIMCC TIMELESS TIMM10 TIMM13 TIMM17B TIMM9 TIPIN TJP2 TJP3 TKT TLCD3A TLE3 TLE4 TLR2 TM7SF2 TM9SF2 TM9SF3 TMBIM4 TMED1 TMED10 TMED3 TMEFF1 TMEM106C TMEM109 TMEM11 TMEM140 TMEM147 TMEM151B TMEM158 TMEM160 TMEM168 TMEM176B TMEM183A TMEM185B TMEM214 TMEM222 TMEM223 TMEM248 TMEM39B TMEM40 TMEM53 TMEM87A TMEM8B TMEM97 TMPRSS3 TMX1 TMX2 TNFAIP1 TNFRSF11A TNFRSF1A TNFRSF21 TNFSF8 TNIP1 TNIP2 TNKS2 TNMD TNNI2 TNNT1 TNPO1 TNPO2 TOB2 TOMM34 TOMM70 TOP2A TP53 TP53BP1 TP53BP2 TP73 TPGS2 TPI1 TPM1 TPRKB TPX2 TRA2B TRAF3IP2 TRAF4 TRAM2 TRAPPC2L TRAPPC3 TRAPPC4 TREX2 TRHDE TRIB3 TRIM13 TRIM2 TRIM23 TRIM27 TRIM28 TRIM3 TRIM33 TRIM52 TRIO TRIP11 TRIP12 TRMT1 TRMT11 TRMT112 TRMT13 TRMU TRO TRPC6 TRPM2 TSC22D2 TSEN34 TSLIG3A TSPAN1 TSPAN3 TSPAN4 TSPAN9 TSPYL1 TSPYL4 TSR1 TTC19 TTC33 TTK TTPAL TUBA1A TUBA4A TUBB TUBB3 TUBG1 TUBG2 TUT4 TWF1 TXK TXLNA TXNDC9 TXNL4A TYMS TYRO3 U2AF1 U2AF2 UBA6 UBB UBE2D1 UBE2D4 UBE2K UBE2L3 UBE2M UBE2N UBE2S UBE3C UBL4A UBP1 UBTF UBXN7 UCHL5 UFM1 UFSP2 UGCG UGT8 ULK1 UMPS UNC13A UNC45A UNG UPF3A UPP1 UQCC1 URI1 UROS USF2 USP1 USP13 USP22 USP49 UTP11 UTP18 UXT VAC14 VAMP1 VAPA VASH1 VAT1 VAV2 VBP1 VCAM1 VCL VDAC2 VDAC3 VEGFA VEGFC VGLL4 VIM VKORC1 VPS26C VPS28 VRK1 VSIG10 VSIG4 VWA5A VWF WARS1 WASHC4 WASHC5 WBP11 WBP4 WDR1 WDR11 WDR12 WDR33 WDR41 WDR43 WDR70 WDR76 WDR77 WDTC1 WHR1 WIPF2 WIPI1 WNK1 WSB2 WWC1 XPO1 XPOT XRCC1 YBX1 YEATS4 YIPF4 YIPF5 YJU2B YLPM1 YME1L1 YOD1 YPEL1 YTHDC2 YTHDF2 YTHDF3 YWHAE YWHAQ YY1AP1 ZBED2 ZBTB17 ZBTB7A ZBTB7B ZC3H11A ZCCHC14 ZCCHC24 ZCCHC4 ZCWPW1 ZDHHC24 ZFAND6 ZFHX2 ZFP69B ZFPM2 ZFR2 ZFYVE26 ZFYVE9 ZKSCAN1 ZKSCAN3 ZKSCAN7 ZMPSTE24 ZNF117 ZNF132 ZNF134 ZNF146 ZNF154 ZNF16 ZNF180 ZNF197 ZNF200 ZNF202 ZNF207 ZNF219 ZNF224 ZNF226 ZNF227 ZNF232 ZNF235 ZNF239 ZNF268 ZNF273 ZNF277 ZNF292 ZNF34 ZNF350 ZNF354A ZNF394 ZNF395 ZNF415 ZNF419 ZNF423 ZNF430 ZNF444 ZNF468 ZNF473 ZNF484 ZNF510 ZNF529 ZNF551 ZNF552 ZNF557 ZNF609 ZNF614 ZNF623 ZNF652 ZNF654 ZNF667 ZNF668 ZNF671 ZNF75D ZNF783 ZNF804A ZNF813 ZNHIT1 ZNHIT6 ZWILCH
